Paper: PMC5054341 (part 1 of 4)
Gene lists read by software from the paper's tables and supplementary files (Rummagene). Names were converted to human gene symbols, whatever the organism studied; row order is not kept.

Column: 10.1074_M116.060368_mcp.M116.060368-1.xlsx-Summary_proteome_quantification-Unnamed_1
Caption: Supplemental Data
Genes (2283): A1BG, A2M, AARS1, ABCB6, ABCB7, ABCC1, ABCC4, ABCE1, ABCF1, ABHD11, ABHD14B, ABHD16A, ABHD17B, ABI1, ABLIM3, ABRACL, ACAA1, ACAA2, ACACA, ACAD8, ACAD9, ACADM, ACADS, ACADSB, ACADVL, ACAP2, ACAT1, ACAT2, ACBD3, ACLY, ACO1, ACO2, ACOT1, ACOT13, ACOT7, ACOT8, ACOT9, ACOX1, ACP1, ACSBG1, ACSF3, ACSL1, ACSL4, ACSL5, ACSS1, ACSS2, ACTB, ACTC1, ACTG1, ACTN1, ACTN2, ACTN4, ACTR10, ACTR1A, ACTR2, ACTR3, ACVR1, ACYP1, ADAM10, ADAMDEC1, ADCY6, ADD1, ADD3, ADH5, ADPRH, ADRA2A, ADRM1, ADSL, ADSS2, AFAP1, AFG3L2, AFM, AGAP2, AGK, AGL, AGO2, AGPAT1, AGPS, AGT, AHCY, AHCYL1, AHCYL2, AHSA1, AHSG, AIF1, AIFM1, AIMP1, AIP, AK1, AK2, AK3, AKAP19, AKR1A1, AKR1B1, AKR7A2, AKT1, AKT2, ALAD, ALB, ALDH16A1, ALDH18A1, ALDH4A1, ALDH5A1, ALDH6A1, ALDH9A1, ALDOA, ALDOC, ALG5, ALOX12, AMBP, AMPD2, ANGPT1, ANK1, ANKFY1, ANKMY2, ANKRD28, ANKS1A, ANO10, ANO6, ANXA1, ANXA11, ANXA2, ANXA3, ANXA4, ANXA5, ANXA6, ANXA7, AP1B1, AP1G1, AP1G2, AP1M1, AP1S1, AP1S2, AP2A1, AP2A2, AP2B1, AP2M1, AP3B1, AP3D1, AP3M1, AP3S1, AP4E1, APCS, APEH, APLP2, APMAP, APOA1, APOA2, APOA4, APOB, APOBR, APOC1, APOC2, APOC3, APOD, APOE, APOH, APOL1, APOM, APOOL, APP, APPL1, APPL2, APRT, AQP1, ARAF, ARAP1, ARCN1, ARF3, ARF4, ARF5, ARF6, ARFGAP1, ARFGAP2, ARFGEF1, ARFGEF2, ARFIP1, ARHGAP1, ARHGAP10, ARHGAP15, ARHGAP17, ARHGAP18, ARHGAP25, ARHGAP4, ARHGAP45, ARHGAP6, ARHGDIA, ARHGDIB, ARHGEF1, ARHGEF12, ARHGEF2, ARHGEF7, ARL1, ARL15, ARL2, ARL3, ARL6IP5, ARL8A, ARL8B, ARMC6, ARMC8, ARMCX3, ARPC1A, ARPC1B, ARPC2, ARPC3, ARPC4, ARPC5, ARPC5L, ARRB1, ARSA, ASAH1, ASAP1, ASAP2, ASL, ASMTL, ASPH, ASPSCR1, ASRGL1, ATAD3A, ATE1, ATG3, ATG4C, ATIC, ATL1, ATL3, ATP11B, ATP13A1, ATP1A1, ATP1B3, ATP2A2, ATP2A3, ATP2C1, ATP5F1A, ATP5F1B, ATP5F1C, ATP5F1D, ATP5IF1, ATP5ME, ATP5MF, ATP5MG, ATP5MK, ATP5PB, ATP5PD, ATP5PF, ATP5PO, ATP6AP1, ATP6V0A1, ATP6V0D1, ATP6V1A, ATP6V1B2, ATP6V1C1, ATP6V1D, ATP6V1E1, ATP6V1F, ATP6V1G1, ATP6V1H, ATP8A1, ATP9B, ATXN10, AZGP1, AZU1, B2M, BAG2, BAG5, BAG6, BANF1, BANK1, BASP1, BAX, BCAP29, BCAP31, BCL2L1, BCR, BDNF, BET1, BET1L, BICD2, BID, BIN2, BLMH, BLOC1S1, BLVRA, BLVRB, BPNT1, BRI3BP, BRK1, BROX, BSDC1, BSG, BTK, BTN3A1, BZW1, BZW2, C11orf68, C19orf33, C1QB, C1QBP, C1QC, C1S, C1orf116, C1orf198, C2CD2L, C2CD5, C3, C4A, C4BPA, C5, C6, C7, C8A, C8B, C8G, C9, CA1, CA13, CA2, CAB39, CACYBP, CAD, CALCOCO1, CALD1, CALHM5, CALR, CALU, CAMK1, CAMK2D, CAMK2G, CAND1, CANT1, CANX, CAP1, CAPN1, CAPN2, CAPNS1, CAPZA1, CAPZA2, CAPZB, CARMIL1, CARS1, CARS2, CASP3, CASP6, CASS4, CAST, CAT, CAVIN2, CBL, CBR1, CC2D1A, CCDC22, CCDC43, CCDC47, CCDC6, CCDC91, CCDC9B, CCL5, CCN2, CCNDBP1, CCNY, CCS, CCT2, CCT3, CCT4, CCT5, CCT6A, CCT7, CCT8, CD109, CD151, CD226, CD2AP, CD36, CD40, CD40LG, CD46, CD47, CD55, CD59, CD5L, CD63, CD82, CD84, CD9, CDC37, CDC42, CDC42BPB, CDC50A, CDK5, CDK5RAP3, CDS2, CDV3, CELF2, CEP131, CEP170, CES1, CFB, CFH, CFHR2, CFI, CFL1, CHCHD3, CHID1, CHMP1A, CHMP1B, CHMP2A, CHMP3, CHMP4A, CHMP4B, CHMP5, CHMP6, CHORDC1, CHP1, CIAPIN1, CIRBP, CISD1, CISD2, CKAP5, CKM, CLASP1, CLASP2, CLCC1, CLCN3, CLCN7, CLDN3, CLDN5, CLEC11A, CLEC1B, CLIC1, CLIC4, CLINT1, CLIP1, CLIP2, CLPP, CLTA, CLTB, CLTC, CLU, CMIP, CMPK1, CMTM5, CMTM6, CNDP2, CNN2, CNP, CNPY2, CNPY3, CNST, COA3, COASY, COG1, COG2, COG4, COG6, COMT, COPA, COPB1, COPB2, COPE, COPG1, COPG2, COPS2, COPS3, COPS4, COPS5, COPS6, COPS7A, COPS7B, COPS8, COPZ1, CORO1A, CORO1B, CORO1C, CORO7, COTL1, COX4I1, COX5A, COX5B, COX6B1, COX6C, COX7A2, COX7A2L, COXFA4, CP, CPNE1, CPNE2, CPNE3, CPOX, CPPED1, CPT1A, CPT2, CRACD, CRAT, CRBN, CRELD1, CRK, CRKL, CRLF3, CRTAP, CRYL1, CRYZ, CS, CSDE1, CSE1L, CSK, CSNK2A2, CSNK2B, CSRP1, CST3, CSTB, CTBP1, CTDSPL, CTNNA1, CTNNB1, CTNND1, CTPS1, CTPS2, CTSA, CTSC, CTSD, CTSG, CTSW, CTTN, CUL2, CUL3, CUL5, CUTA, CUX1, CYB5B, CYB5R1, CYB5R3, CYC1, CYCS, CYFIP1, CYP20A1, CYRIB, CYTH2, CZIB, DAAM1, DAB2, DAD1, DAG1, DAPP1, DARS1, DARS2, DAZAP1, DBI, DBN1, DBNL, DBT, DCD, DCTD, DCTN1, DCTN2, DCTN3, DCTN4, DCTN5, DCUN1D1, DCXR, DDAH2, DDB1, DDI2, DDOST, DDRGK1, DDT, DDX1, DDX19B, DDX3X, DDX6, DECR1, DENND2C, DENND3, DENR, DERA, DGKA, DGKG, DGLUCY, DHRS4, DHRS7, DHRS7B, DHX29, DIABLO, DIAPH1, DIPK2A, DLAT, DLD, DLGAP4, DLST, DMAC2L, DMTN, DNAJA1, DNAJA2, DNAJB1, DNAJB11, DNAJB2, DNAJB6, DNAJC13, DNAJC16, DNAJC3, DNAJC9, DNM1, DNM1L, DNM2, DNM3, DNPEP, DOCK10, DOCK11, DOCK5, DOCK8, DOK1, DOK2, DOK3, DPM1, DPM3, DPP3, DPP7, DPYD, DPYSL2, DSTN, DTD1, DTYMK, DUSP23, DUSP3, DUT, DYNC1H1, DYNC1LI1, DYNLL1, DYNLL2, DYNLRB1, ECE1, ECH1, ECHDC1, ECHS1, ECI1, ECI2, ECM1, ECPAS, EEA1, EEF1A1, EEF1B2, EEF1D, EEF1E1, EEF1G, EEF2, EFEMP1, EFNB1, EFR3A, EGF, EHBP1L1, EHD1, EHD3, EHD4, EHHADH, EIF2AK2, EIF2B1, EIF2B5, EIF2S1, EIF2S2, EIF2S3, EIF3A, EIF3B, EIF3C, EIF3D, EIF3E, EIF3F, EIF3G, EIF3H, EIF3I, EIF3J, EIF3K, EIF3L, EIF3M, EIF4A1, EIF4A2, EIF4B, EIF4E, EIF4G1, EIF4G2, EIF4G3, EIF4H, EIF5, EIF5A, EIF5B, EIF6, ELAVL1, ELMO1, ELOB, ELOC, EMC1, EMC2, EMC8, EMD, EMILIN1, EML2, EML3, EML4, ENDOD1, ENO1, ENO2, ENO3, ENOPH1, ENOSF1, ENPP4, ENSA, EPB41, EPB41L3, EPHX1, EPHX2, EPN1, EPRS1, EPS15, EPS15L1, ERAP1, ERBIN, ERC1, ERLIN1, ERLIN2, ERMP1, ERO1B, ERP29, ERP44, ESAM, ESD, ESYT1, ESYT2, ETF1, ETFA, ETFB, ETHE1, EXOC1, EXOC2, EXOC3, EXOC3L2, EXOC3L4, EXOC4, EXOC5, EXOC6B, EXOC7, EXOC8, EZR, F11R, F13A1, F13B, F2, F2RL3, F5, FABP5, FADD, FAF1, FAF2, FAH, FAHD2A, FAM107B, FAM114A2, FAM120A, FAM177A1, FAM234A, FAM3C, FAM89B, FAM91A1, FARSA, FARSB, FASN, FBLN5, FBXO7, FCER1G, FCGR2A, FCN1, FDPS, FER, FERMT2, FERMT3, FES, FETUB, FGA, FGB, FGD3, FGD4, FGFR1OP2, FGG, FH, FHIP2A, FHL1, FHL2, FHL3, FHOD1, FIBP, FIS1, FKBP15, FKBP1A, FKBP2, FKBP3, FKBP5, FKBP8, FLII, FLNA, FLOT1, FLOT2, FN1, FN3K, FN3KRP, FNBP1L, FRMD4B, FRYL, FTH1, FUT8, FYB1, FYCO1, FYN, G3BP1, G6PD, GABARAPL2, GAK, GALK1, GALK2, GALT, GANAB, GAPDH, GAPVD1, GART, GAS2L1, GATD1, GATD3, GATM, GBE1, GBF1, GC, GCC2, GCDH, GCLM, GCN1, GDI1, GDI2, GET3, GFPT1, GFUS, GGA1, GGA3, GGCT, GGH, GGPS1, GHDC, GIPC1, GIPC3, GIT1, GIT2, GK, GLB1, GLG1, GLIPR2, GLO1, GLOD4, GLRX3, GLRX5, GLS, GLTP, GLUD1, GMFB, GMFG, GMIP, GMPPA, GMPPB, GMPR, GMPR2, GMPS, GNA13, GNAI2, GNAI3, GNAQ, GNAS, GNAZ, GNB1, GNB2, GNB4, GNB5, GNG10, GNG11, GNG5, GOLGA2, GOLGA3, GOLGB1, GOLIM4, GOLPH3, GORASP2, GOT1, GOT2, GP1BA, GP1BB, GP5, GP6, GP9, GPD1L, GPD2, GPI, GPLD1, GPS1, GPSM3, GPX1, GPX4, GRAP2, GRB2, GRHPR, GRIPAP1, GRK2, GRK6, GRPEL1, GSDMD, GSK3A, GSK3B, GSN, GSPT1, GSR, GSS, GSTK1, GSTM3, GSTM5, GSTO1, GSTP1, GTPBP1, GTPBP2, GUCY1A1, GUCY1B1, GULP1, GUSB, GYG1, GYS1, H1-3, H2AC12, H2BC12, HACD3, HACD4, HACL2, HADH, HADHA, HADHB, HAGH, HARS1, HBB, HBD, HBS1L, HCLS1, HDAC6, HDGF, HDHD2, HDLBP, HEBP2, HECTD3, HECTD4, HERC4, HEXA, HEXB, HEXIM2, HGD, HGS, HIBADH, HIBCH, HINT1, HINT2, HINT3, HK1, HLA-A, HLA-B, HLA-E, HM13, HMGCL, HNRNPA2B1, HNRNPC, HNRNPF, HNRNPH1, HNRNPK, HOOK3, HP, HPCAL1, HPRT1, HPS1, HPSE, HPX, HRG, HS1BP3, HSD17B10, HSD17B11, HSD17B12, HSD17B4, HSP90AA1, HSP90AB1, HSP90B1, HSPA4, HSPA5, HSPA8, HSPA9, HSPB1, HSPD1, HSPE1, HSPH1, HTRA2, HTT, HUWE1, HYCC1, HYI, HYOU1, IARS1, IARS2, ICAM2, IDH1, IDH2, IDH3A, IER3IP1, IFI35, IFT27, IGBP1, IGF2BP2, IGFALS, IGLL5, IKBKB, IKBKG, IL18, ILK, IMMT, IMPA1, IMPDH2, INF2, INPP4B, INPP5A, INPP5B, INPP5D, INPPL1, IPO5, IPO7, IPO9, IQGAP2, IRAG1, IRAG2, IRAK4, IRGQ, ISOC1, ISOC2, IST1, ITGA2, ITGA2B, ITGA5, ITGA6, ITGAV, ITGB1, ITGB3, ITGB5, ITIH1, ITIH2, ITIH4, ITPA, ITPKB, ITPR1, ITPR2, ITPRID2, ITSN2, IVD, JAGN1, JAK2, JAK3, JAM3, JCHAIN, KALRN, KANK2, KARS1, KAZN, KCNA3, KGD4, KIAA0513, KIF13B, KIF2A, KIF5B, KLC1, KLKB1, KNG1, KPNA1, KPNA3, KPNA4, KPNA6, KPNB1, KRAS, KSR1, KTN1, KYAT3, L2HGDH, L3HYPDH, LACTB, LACTB2, LAMA4, LAMA5, LAMB1, LAMC1, LAMP1, LAMTOR1, LAMTOR2, LAMTOR3, LANCL2, LANCL3, LAP3, LARS1, LARS2, LASP1, LAT, LBP, LCP1, LCP2, LDHA, LDHB, LDLRAP1, LETM1, LGALS1, LGALS12, LGALS3BP, LGALS8, LGALSL, LHFPL2, LIMA1, LIMD1, LIMS1, LMAN1, LMAN2, LMNA, LNPEP, LONP1, LOXL3, LPCAT3, LPP, LRBA, LRCH1, LRG1, LRPPRC, LRRC32, LRRC40, LRRC47, LRRC57, LRRC59, LRRC8D, LRRFIP1, LRRFIP2, LSM1, LSM3, LSS, LTA4H, LTBP1, LTF, LXN, LY6G6F, LYN, LYPLA1, LYPLA2, LYPLAL1, LYZ, LZIC, M6PR, MACF1, MADD, MAGED2, MAGT1, MAN1A1, MAN2A1, MAN2A2, MANF, MAOB, MAP1A, MAP1S, MAP2K1, MAP2K2, MAP2K3, MAP2K4, MAP3K5, MAP4, MAP4K2, MAP4K5, MAPK1, MAPK14, MAPK3, MAPKAPK2, MAPKAPK3, MAPRE1, MAPRE2, MAT2A, MAT2B, MAVS, MBLAC2, MBNL1, MBP, MCCC2, MCU, MDH1, MDH2, ME1, ME2, MEAK7, MESD, METAP1, METAP2, MFF, MFN2, MFSD6, MGAT1, MGLL, MIA3, MICAL1, MIEN1, MIF, MINDY1, MLC1, MLEC, MLYCD, MMRN1, MMUT, MOB1B, MOB2, MOB3C, MOB4, MOGS, MON2, MPI, MPL, MPO, MPP1, MPRIP, MPST, MRI1, MRPL12, MRPL24, MSN, MSRA, MT-CO2, MTAP, MTCH1, MTCH2, MTDH, MTHFD1, MTHFR, MTHFS, MTM1, MTMR12, MTMR14, MTOR, MTPN, MTSS1, MTURN, MVD, MVP, MYADM, MYCBP, MYCBP2, MYCT1, MYD88, MYDGF, MYH1, MYH10, MYH2, MYH4, MYH9, MYL11, MYL12A, MYL6, MYL9, MYLK, MYO18A, MYO1C, MYO5A, MYO9B, NAA15, NACA, NADSYN1, NAE1, NAGA, NAGK, NAMPT, NANS, NAP1L1, NAP1L4, NAPA, NAPG, NAPRT, NARS1, NAXE, NBAS, NBEAL2, NCK1, NCK2, NCKAP1, NCKAP1L, NCKIPSD, NCLN, NCOA7, NCSTN, NDUFA10, NDUFA12, NDUFA13, NDUFA2, NDUFA5, NDUFA8, NDUFA9, NDUFAB1, NDUFB10, NDUFB11, NDUFB4, NDUFB6, NDUFB8, NDUFB9, NDUFC2, NDUFS1, NDUFS2, NDUFS3, NDUFS4, NDUFS5, NDUFS7, NDUFV1, NDUFV2, NECAP2, NECTIN2, NEDD4L, NEDD8, NEK7, NEK9, NENF, NEXN, NFATC1, NFKB1, NFU1, NHERF1, NHLRC2, NIBAN1, NID1, NID2, NIF3L1, NIPSNAP2, NIPSNAP3A, NIT1, NIT2, NLRX1, NME1, NME2, NMNAT3, NMT1, NNT, NOMO3, NPEPPS, NPLOC4, NRAS, NRBP1, NRDC, NRGN, NSF, NSFL1C, NT5C, NT5C3A, NUCB1, NUCB2, NUDC, NUDT2, NUDT3, NUDT5, NUMB, NUTF2, OCIAD1, OGA, OGDH, OLA1, OPA1, OPHN1, OPLAH, OPTN, ORAI1, ORM1, ORM2, OSBP, OSBPL3, OSBPL8, OSTF1, OTUB1, OTUD6B, OTULIN, OXCT1, OXR1, OXSR1, P2RX1, P3H1, P4HB, PA2G4, PABPC1, PACS1, PACSIN2, PAFAH1B1, PAFAH1B2, PAFAH1B3, PAICS, PAIP1, PAK2, PANX1, PARD3, PARK7, PARVB, PAWR, PBDC1, PCBP1, PCBP2, PCCA, PCCB, PCK2, PCMT1, PCNP, PCSK6, PCTP, PCYOX1L, PCYT2, PDAP1, PDCD10, PDCD5, PDCD6, PDCD6IP, PDE3A, PDE5A, PDGFA, PDGFD, PDHA1, PDHB, PDHX, PDIA3, PDIA4, PDIA5, PDIA6, PDK1, PDK3, PDLIM1, PDLIM5, PDLIM7, PDXDC1, PEA15, PEAR1, PEBP1, PECAM1, PEF1, PEPD, PEX11B, PF4, PFAS, PFDN2, PFDN4, PFDN5, PFDN6, PFKL, PFKM, PFKP, PFN1, PGAM1, PGAM5, PGD, PGK1, PGLS, PGM1, PGM2, PGM2L1, PGP, PGRMC1, PGRMC2, PHB1, PHB2, PHKA2, PHKB, PHPT1, PI4KA, PICALM, PIK3CB, PIK3CG, PIK3R1, PIK3R6, PIN1, PIP4K2A, PIP4K2B, PIP4P2, PIP5K1C, PITHD1, PITPNA, PITPNB, PITPNM2, PKHD1L1, PKM, PKN1, PLA2G4A, PLAA, PLCB2, PLCB3, PLCB4, PLCG2, PLEC, PLEK, PLEKHF2, PLEKHO1, PLEKHO2, PLG, PLGRKT, PLIN3, PLOD3, PLPBP, PLS3, PLSCR1, PLXDC2, PLXNA4, PLXNB2, PLXNB3, PMM2, PMPCB, PMVK, PNKD, PNP, PON1, POTEJ, PPA1, PPA2, PPBP, PPCDC, PPCS, PPIA, PPIB, PPID, PPIF, PPIH, PPIL3, PPM1A, PPM1B, PPM1F, PPME1, PPP1CA, PPP1CB, PPP1CC, PPP1R12A, PPP1R12C, PPP1R14A, PPP1R21, PPP1R3D, PPP1R3E, PPP1R7, PPP1R9B, PPP2CA, PPP2R1A, PPP2R5A, PPP2R5E, PPP3CA, PPP3CB, PPP3R1, PPP5C, PPP6C, PPP6R1, PPP6R3, PRAF2, PRDX1, PRDX2, PRDX3, PRDX4, PRDX5, PRDX6, PREP, PRG2, PRG3, PRKAA1, PRKAB1, PRKACA, PRKACB, PRKAG1, PRKAR1A, PRKAR1B, PRKAR2A, PRKAR2B, PRKCA, PRKCB, PRKCD, PRKCQ, PRKCSH, PRKG1, PRNP, PROS1, PROSER2, PRPS2, PRPSAP2, PRRC1, PRRC2A, PRSS1, PRTFDC1, PRUNE1, PRXL2B, PSAP, PSMA1, PSMA2, PSMA3, PSMA4, PSMA5, PSMA6, PSMA7, PSMB1, PSMB10, PSMB2, PSMB3, PSMB4, PSMB6, PSMB7, PSMB8, PSMB9, PSMC1, PSMC2, PSMC3, PSMC4, PSMC5, PSMC6, PSMD1, PSMD10, PSMD11, PSMD12, PSMD13, PSMD14, PSMD2, PSMD3, PSMD4, PSMD5, PSMD6, PSMD7, PSMD8, PSMD9, PSME1, PSME2, PSMF1, PSTPIP2, PTBP1, PTGES3, PTGR3, PTGS1, PTK2, PTK2B, PTP4A2, PTPA, PTPN1, PTPN11, PTPN12, PTPN18, PTPN23, PTPN6, PTPN7, PTPRA, PTPRC, PTPRJ, PTRHD1, PTTG1IP, PUDP, PURA, PYGB, PYGL, PYM1, PZP, QDPR, QSOX1, RAB10, RAB11B, RAB11FIP3, RAB13, RAB14, RAB18, RAB1A, RAB1B, RAB21, RAB27A, RAB27B, RAB2A, RAB2B, RAB30, RAB31, RAB32, RAB33A, RAB35, RAB37, RAB38, RAB3C, RAB3GAP1, RAB3GAP2, RAB4A, RAB4B, RAB5A, RAB5B, RAB5C, RAB6A, RAB6B, RAB7A, RAB8A, RAB8B, RABEP1, RABEP2, RABGAP1, RABGEF1, RABGGTA, RABL6, RAC1, RAC2, RAD23B, RALB, RAN, RANBP1, RANGAP1, RAP1A, RAP1B, RAP1GAP2, RAP1GDS1, RAP2B, RAP2C, RAPGEF2, RARRES2, RARS1, RASA1, RASA3, RASGRP2, RBP4, RBPMS2, RCN2, RDH11, RDH14, RDX, REEP5, RELA, RELCH, RELN, RENBP, RETREG3, RFLNB, RGCC, RGS10, RGS18, RGS19, RGS6, RHEB, RHOA, RHOC, RHOF, RHOG, RHOT1, RHOT2, RIC8A, RILP, RILPL2, RIN3, RIPOR3, RIT1, RMDN3, RNASE3, RNASEL, RNASET2, RNF11, RNF123, RNF213, RNF31, RNH1, RO60, ROCK1, ROCK2, RP2, RPIA, RPL12, RPLP0, RPLP2, RPN1, RPN2, RPS12, RPS16, RPS28, RPS3, RPS6KA3, RPSA, RRAGC, RRAS, RRBP1, RSU1, RTCA, RTCB, RTN1, RTN2, RTN3, RTN4, RTRAF, RUFY1, RUSF1, RUVBL1, RUVBL2, S100A4, S100A6, S100A8, S100A9, SAA4, SACM1L, SAMD14, SAMM50, SAR1A, SAR1B, SBDS, SCAMP1, SCAMP2, SCAMP3, SCAMP4, SCARF1, SCCPDH, SCFD1, SCP2, SCPEP1, SCRN1, SCYL1, SCYL2, SDHA, SDHB, SEC11A, SEC13, SEC22B, SEC23A, SEC23IP, SEC24A, SEC24C, SEC24D, SEC31A, SEC61A1, SEC61B, SEC62, SEC63, SELP, SEMA4D, SERPINA1, SERPINA3, SERPINA5, SERPINA6, SERPINB1, SERPINB6, SERPINB9, SERPINC1, SERPIND1, SERPINE1, SERPINE2, SERPINF1, SERPINF2, SERPING1, SERPINH1, SESTD1, SFXN1, SFXN3, SGTA, SH3BGRL, SH3BGRL2, SH3BGRL3, SH3BP1, SH3GL1, SH3GLB1, SH3GLB2, SH3PXD2A, SH3PXD2B, SHMT1, SHMT2, SIRT2, SIRT5, SKAP2, SKIC2, SKIC3, SKIC8, SKP1, SLA2, SLAIN2, SLC16A3, SLC25A1, SLC25A11, SLC25A12, SLC25A13, SLC25A15, SLC25A20, SLC25A24, SLC25A3, SLC25A5, SLC25A6, SLC27A4, SLC2A1, SLC2A3, SLC30A5, SLC3A2, SLC44A1, SLC44A2, SLC4A1, SLC4A2, SLC9A1, SLC9A9, SLFN14, SLK, SLMAP, SMAD1, SMAD2, SMAP2, SMIM1, SMS, SMTN, SNAP23, SNAP29, SNAPIN, SNCA, SND1, SNTB1, SNX1, SNX12, SNX17, SNX2, SNX29, SNX3, SNX5, SNX6, SNX9, SOD1, SOD2, SORD, SORT1, SOS1, SPAG9, SPARC, SPCS2, SPECC1, SPN, SPTA1, SPTAN1, SPTB, SPTBN1, SPTLC1, SQOR, SRC, SRGN, SRI, SRPRA, SRPRB, SSBP1, SSH1, SSR1, SSR3, SSR4, ST13, ST3GAL6, STAM, STAM2, STAMBP, STARD3NL, STAT1, STAT3, STAT5A, STAT5B, STEAP3, STIM1, STIP1, STK10, STK24, STK26, STK3, STK38, STK39, STK4, STMN1, STOM, STOML2, STON2, STRAP, STRIP2, STRN, STRN3, STRN4, STT3A, STT3B, STX11, STX12, STX16, STX4, STX5, STX7, STX8, STXBP1, STXBP2, STXBP3, STXBP5, SUCLA2, SUCLG1, SUCLG2, SUGT1, SULT1A1, SUMF2, SUMO2, SURF4, SUSD1, SVIP, SYK, SYNCRIP, SYNE1, SYNGR2, SYTL4, TAB1, TACC1, TACC3, TAGLN2, TALDO1, TANGO2, TAOK1, TAOK3, TAP1, TAP2, TAPBP, TARDBP, TARS1, TARS3, TAX1BP3, TBC1D10B, TBC1D13, TBC1D15, TBC1D20, TBC1D23, TBC1D24, TBC1D5, TBC1D9B, TBCA, TBCB, TBCD, TBCE, TBK1, TBXAS1, TC2N, TCP1, TDRP, TESC, TEX264, TF, TFAM, TFG, TFPI, TFRC, TGFB1, TGFB1I1, THBS1, TIAL1, TIMCC, TIMM44, TIMM50, TIMP1, TJP2, TKFC, TKT, TLN1, TLN2, TM9SF2, TM9SF4, TMCC2, TMCO1, TMED10, TMED2, TMED4, TMED5, TMED7, TMED8, TMED9, TMEM109, TMEM258, TMEM263, TMEM33, TMEM40, TMEM43, TMEM63A, TMEM87B, TMOD3, TMSB4X, TMT1A, TMX1, TMX3, TNFAIP8, TNIK, TNPO1, TNPO3, TNS1, TOLLIP, TOM1L2, TOMM22, TOMM34, TOMM40, TOMM70, TOR1A, TOR4A, TPD52, TPD52L2, TPI1, TPM1, TPM2, TPM3, TPM4, TPMT, TPP1, TPP2, TPST2, TPT1, TRAF2, TRAF6, TRAP1, TRAPPC10, TRAPPC11, TRAPPC3, TRAPPC4, TREML1, TRIM21, TRIM25, TRIM58, TRIOBP, TRIP10, TRPC6, TSC22D3, TSC22D4, TSG101, TSN, TSNAX, TSPAN14, TSPAN32, TSPAN33, TSPAN9, TST, TTC1, TTC27, TTC7B, TTLL12, TTR, TTYH3, TUBA1B, TUBA1C, TUBA4A, TUBA8, TUBB, TUBB1, TUBB4B, TUBG1, TUFM, TVP23B, TWF2, TXN, TXNDC12, TXNDC17, TXNDC5, TXNDC9, TXNL1, TXNL4A, TXNRD1, TYMP, UACA, UBA1, UBA3, UBA5, UBA6, UBA7, UBAP1, UBAP2L, UBASH3B, UBC, UBE2D3, UBE2H, UBE2J1, UBE2K, UBE2L3, UBE2M, UBE2N, UBE2O, UBE2V1, UBE3C, UBE4B, UBL4A, UBQLN1, UBR1, UBR4, UBXN1, UBXN6, UCHL3, UCHL5, UFC1, UFD1, UFL1, UGGT1, UGP2, UMPS, UNC13D, UNC45A, UPF1, UQCRB, UQCRC1, UQCRC2, UQCRFS1, UQCRH, UROD, USO1, USP14, USP15, USP24, USP47, USP5, USP9X, UTRN, VAMP3, VAMP7, VAMP8, VAPA, VAPB, VARS1, VASP, VAT1, VAV1, VAV3, VBP1, VCL, VCP, VCPIP1, VDAC1, VDAC2, VDAC3, VIL1, VIM, VIPAS39, VPS11, VPS13A, VPS13C, VPS16, VPS18, VPS25, VPS26B, VPS26C, VPS28, VPS29, VPS33A, VPS33B, VPS35, VPS36, VPS37B, VPS39, VPS41, VPS45, VPS4A, VPS4B, VPS52, VPS53, VSIR, VTA1, VTI1A, VTI1B, VTN, VWA5A, VWF, WARS1, WAS, WASF1, WASF2, WASF3, WASHC2C, WASHC5, WBP2, WDFY1, WDR1, WDR11, WDR13, WDR37, WDR44, WIPF1, WNK1, XK, XPNPEP1, XPO1, XPO7, XPOT, XRN1, XYLT2, YARS1, YES1, YKT6, YOD1, YWHAB, YWHAE, YWHAG, YWHAH, YWHAQ, YWHAZ, ZC3HAV1, ZC3HAV1L, ZFAND2B, ZMPSTE24, ZNF185, ZPR1, ZW10, ZYX, ZZEF1
